Source: Rummagene, which extracts columns of genes from supplementary tables. Genes are given as human symbols even where the study used another organism, and not in the table's order.

Genes (825): DAPK1, GRIK2, EML6, FBLN5, KIRREL3, PLCB4, NTM, CLCN5, TMEM72, TMEM131L, KCP, MYO1F, ABTB2, KIF15, DOCK4, COL4A1, SNX29, RPL7A, ATAD5, ATRNL1, ARHGAP11B, AUTS2, NPHS1, MCC, TANC1, SLC5A8, BLM, GLCCI1, RASAL2, MAP2, WASF3, TENM2, CENPE, GREB1L, CRACD, OSBPL10, ADAMTSL1, DIAPH3, RPL13, PITPNC1, SETBP1, RBFOX1, TPM1, STAB1, BMPR1B, SYNPO2, AKAP12, DISC1, EDIL3, BRCA1, SORBS2, NPAS3, SHANK3, ZGRF1, CA12, MCAM, PTPRJ, CDHR3, LRMDA, CDH6, LDLRAD3, TIAM1, SLIT2, CACNA1D, NRXN3, PPFIA2, ROR1, CDH12, ATP8B4, DPYS, SLIT3, LGR4, SCLT1, SAT1, CLMP, FREM2, CLIC6, UGT2B7, DYSF, TRPM3, UTRN, ADAP2, MFHAS1, ADGRV1, MME, TPX2, FARP1, KALRN, CACNA2D1, BCAT1, GRIN2A, ZEB2, ADGRL3, ZNF710, CENPK, LINGO2, RYR1, ITGAL, TRPS1, BICD1, PLCG2, FRY, MAP3K5, TCF7L1, THSD7A, EBF1, AHI1, SLC8A1, RPS15A, TBXAS1, NDC80, ITGA8, SASH1, PDE4B, TNC, KDR, GMDS, COL5A2, PRKG1, PLVAP, RAPGEF2, CCDC18, C21orf58, ADAMTS9, RIMBP2, CDH7, KIF20B, DNA2, RASGRP3, LYPD6B, TMEM52B, FYB1, CKAP5, RGS7, ARHGAP28, PTGR1, CACNA2D3, WSB1, AFF1, F13A1, GLYAT, PRCP, BMP7, CD34, ARHGEF3, ADGRG6, WSCD2, PIEZO2, LTBP1, PTPRD, MMS22L, LAMA4, ESRRB, GRM7, STK32B, ZFPM2, SLC17A1, DLG2, CDH11, NUF2, AHR, ADAMTS19, BICC1, FHOD3, RPL6, HMCN1, GNA14, SHROOM1, PLXND1, UNC5D, LRP4, GUCY1A1, GRB14, FRMD3, RPL11, NSD2, FAM20C, AGTR1, DLC1, LAMA2, INPP4B, GALNT18, KCTD1, RERG, COL4A2, SLC3A1, SMC4, PRUNE2, RIPOR1, NCKAP5, ATP6V1H, HDAC9, PDE5A, SINHCAF, SNTB1, SIM1, ELK3, KCNT2, LSAMP, MCM10, FRMD4B, ASPM, PATJ, GPR39, RGL3, DPP10, MAMDC2, SOX5, RPS3A, NRG1, CEP128, PLPP3, DCLK1, DPP6, KIF4A, RPL3, PCDH9, PRKAA2, GK, TSHZ2, CFAP54, PECAM1, EDNRA, FREM1, PDZRN3, VEGFA, CDH13, APOLD1, ATP8B1, SYNDIG1, PLA2R1, ARHGAP31, COL4A3, CD36, NHS, ELF5, CPED1, PTPRE, HS6ST2, KCNJ15, ANGPT1, CIT, SERINC5, HOXB3, HNF4G, NRP2, GLYATL1, RPL39, PROM1, LNX1, GOLGA8B, ZBTB20, ST6GALNAC3, CYRIB, ZNF385D, KANK4, NUSAP1, G2E3, FANCI, SLC44A5, ANK3, NFIA, PTH1R, EPS8, RBPMS, HS6ST3, MYOCD, KCNJ16, GTF2IRD1, ACTG1, PDE1A, SLC30A8, ABLIM1, ACER2, NRG3, RHEX, NTNG1, SLC13A1, POLQ, TOP2A, SLC9A9, ADAMTS16, COL5A1, PDZK1, MAGI1, SDK2, CALCRL, SIL1, ITGA1, SFMBT2, TPST1, PLEKHH2, EYA4, COL25A1, MGAT5, MPPED2, PEAK1, EDA, SUGCT, RALYL, SCNN1B, NCAPG, RUNX1T1, VEPH1, SVIL, CCDC198, HSPG2, CNTN5, SLC4A9, MIS18BP1, COL21A1, WDR86, CBLB, PCDH7, MYH10, FMNL2, NRXN1, JAZF1, CUX1, ATAD2, CCN2, SORCS1, BCAM, GPHN, FHIT, SHROOM4, SLC16A12, PTPRM, SLC12A1, SH2D3C, LRRC4C, MAST4, ELMO1, CYFIP2, PRKCB, PAX2, PRKCH, DOK6, ADGRB3, PBX1, PLCB1, PDE10A, FOXP2, CCBE1, FGD4, APBB1IP, RIN3, ANKRD44, ACP3, COL1A2, RPL19, PPP1R16B, RBM47, GPC6, ANKS1A, COL3A1, MT-CO3, ESRRG, KRT19, HMMR, KIF18B, COL18A1, ARHGAP42, UBE2D2, SOBP, CDCA2, ENOX1, TTC3, EXO1, FGFR3, IKZF2, KIF23, CA10, RFC3, PTBP3, PTPRQ, KCNE4, DPYD, FANCA, GABRA2, DLGAP1, ZBTB46, BRIP1, WT1, FANCD2, CPEB4, RPS24, SYNE2, APCDD1, XKR4, PKHD1, CADPS2, MEIS2, BUB1B, GNG2, TJP1, PDE4D, HNF1B, PIK3CD, SLC35F4, CENPF, SEMA3A, NOSTRIN, TINAG, PLXNA4, PDE7B, KAZN, RAP1GAP2, VCAN, CAMKMT, PDZD2, BRCA2, LAMA1, GPR176, SPON1, DENND5B, KCTD8, GLIS3, CDH2, STARD13, PODXL, MYO3B, IL1RAP, PARD3B, PTPRO, ACSM2A, CUBN, PPARGC1A, CEMIP2, DHRS3, TACC3, ITGA4, JAG1, LARGE1, MAGI2, GLYATL2, MAL, SRGAP1, EEF1A1, PRKCA, WWOX, ASPA, EHF, ROBO2, ITGB3, CRYBG1, IL1RAPL2, LRRTM3, KCNIP4, RPS23, HPGD, WDR6, TFAP2B, TMTC2, NPNT, SEMA3C, CELF2, PRR11, DST, SPATA13, PRICKLE1, EZH2, DPP4, KIF18A, SHANK2, NBAS, RAI14, RPS8, CLIC5, ANLN, SEMA5B, CLDN11, COBLL1, SLC24A3, NEXMIF, PLXNA2, ADGRL4, CDC25C, CDH4, TMEFF2, ARHGAP24, NOTCH3, FGFR2, CNTNAP2, NAALADL2, ZEB1, BMPER, DHRS2, EMID1, AOAH, MLLT3, KIF26B, TTC6, FGF13, IQGAP2, ITGB8, FAR2, SAMD5, LRRC7, EYA3, FMN1, MGAT4C, TMTC1, SLC14A2, LIMCH1, CTNNA3, OSBPL3, LRFN5, FCHSD2, FLT4, ARHGAP29, TMSB10, PCDH15, ENPEP, MAML2, NUCKS1, FYN, TSPAN5, NR2F1, SLC5A2, RUNX1, FRMD4A, AGXT2, E2F7, ASTN2, DOCK10, FBN2, SIM2, ITPR1, KLHL29, TMEM132D, LENG8, RPL30, SDK1, RPLP1, TBC1D4, GRM8, CSMD1, TENM4, TMEM45B, SCN7A, A2M, GLI2, DACH2, TGFBR3, KIF14, LDB2, PRKCQ, GRIA1, ATP6V0A4, MYO3A, ECT2, PTPN3, EPHA4, P3H2, ST3GAL6, TEK, ZNF367, SHISA9, TMEM213, CENPP, THRB, ADAM12, B4GALNT3, MELK, RARB, PALS1, WDR72, LHFPL6, SAMD12, CTNND2, LHX1, SATB2, NCAM1, ERBB4, AFAP1L1, KNTC1, RPL32, LURAP1L, GRID2, MYLK, SLC38A1, UST, CACNA1C, ALDH1A2, UNC5C, KCND2, IQCJ-SCHIP1, ACSM2B, SLC12A2, LRP2, THSD4, RPS18, NOTCH2, MST1, DACH1, PTPRC, SAMHD1, PDGFRA, KLF5, ANTXR1, VAV1, ITPR2, TTC28, DCC, CD96, NEBL, MTSS1, KNL1, L3MBTL4, RPL37, GULP1, ARL15, UNC13C, MRC1, TBX3, FOXP1, ANK2, CASR, ABTB3, DAB1, LEF1, SLC35F1, CPNE8, ARHGAP6, MITF, PIK3R5, DTL, LAMC3, NKAIN3, ST6GAL1, GTSE1, DOCK8, SEMA5A, DGKB, GPC3, RBMS3, COL13A1, MAML3, SCNN1G, ROBO1, CNTN4, ADGRG2, RBM20, PTPRB, ARHGAP11A, HAS2, ALX1, RTKN2, SYK, LRRIQ1, TBC1D1, SPEF2, RAPGEF4, CCSER1, RPS29, PRODH2, PLEKHA6, BUB1, LDLRAD4, PIP5K1B, ZDHHC14, DOCK2, IGFBP7, SFXN2, PNISR, NRK, CHRM3, RGL1, FOXN3, IL1RAPL1, RORA, SCIN, DPF3, STOX2, DEPTOR, PAX8, ZNF385B, ATP1B1, FRAS1, BNC2, FST, TFCP2L1, MEIS1, PDGFRB, MAPT, KIRREL1, TBC1D9, SLC34A1, BHMT, PLCL1, RPL37A, HDAC4, FLT1, DNM3, RPL41, XYLB, CLSPN, COL12A1, NFIB, PTPN12, GSE1, EGFL7, FBXL7, VAV3, CALD1, KIAA1217, CTTNBP2, NR2F2, ITGA9, APBB2, HMGA2, TRERF1, SPC25, DCDC2, NAV3, SYT1, ZNF536, MYO6, PALLD, RPS27, NPHS2, TBC1D22A, PARM1, OLFM3, SNTG1, STON2, NOTCH4, CAMK4, ANXA4, MND1, HMGCS2, SPTBN1, FGD2, ANKFN1, SEMA3D, STK10, DGKH, ZBTB7C, ELF3, EYA1, KIF11, ADGRF5, EMCN, GUCY1A2, BCAS1, ARHGAP18, RRM2, EPHA7, MECOM, MYO1E, MEF2C, PIF1, TIE1, COL6A3, LHFPL3, HIF3A, DOCK1, SULT1E1, NTRK3, TLE1, ADCY4, HNF4A, TBX2, PHYHIPL, OXR1, CUX2, NKAIN2, ARMH4, PPARG, AFF3, COL1A1, SRGAP3, PRDM16, CDC14A, GATA3, DNER, EFNB2, VWA3A, COL14A1, FAT3, PTH2R, PALM2AKAP2, CADM1, C1QTNF7, GRHL2, PDE3A, PARPBP, CARMIL1, TRHDE, CCNF, ARHGAP26, NCALD, ERG, PLCE1, LAMC1, TANC2, GALNT17, ROR2, LAMB1, GNAS, SKAP1, ANKS1B, FRYL, FLI1, GPATCH2, CHRNA4, SLC26A7, OCA2, KLHL13, PTMA, NR3C2, IGFBP5, RAPGEF5, SLIT1, ZNRF3, NALF1, PTPN13, RGS3, GPC5, MOXD1, TRABD2B, PIK3C2G, FLRT2, INPP5D
Column: develop-153-204964-TableS5.xlsx-Marker_Gene_Res_0_9_Logreg-names

Paper: PMC12848570
